Paper: PMC11384923
Source: Rummagene, which extracts columns of genes from supplementary tables. Genes are given as human symbols even where the study used another organism, and not in the table's order.

Column: tcr-13-08-4324.nxml-Table_1-Symbol
Genes (20): BIRC5, BUB1, BUB1B, CDC6, CDCA2, CDCA5, CDK1, CDKN3, CDT1, CEP55, FOXM1, HJURP, KIF11, KIF2C, MCM10, TK1, TOP2A, TPX2, UBE2C, ZWINT

Column: tcr-13-08-4324-supplementary.pdf-8-Symbol
Genes (35): BACH2, BEND4, BTLA, CAMP, CD22, CD33, CEACAM3, CEBPE, CLEC17A, CXCR1, CXCR5, DEFA3, DEFA4, FCGR3B, FCRL1, HBA1, KLF1, MPO, MS4A1, MS4A3, NME8, OR2W3, P2RX5, PDE6G, PGLYRP1, POTEE, PTCRA, RGL4, SLC24A4, STAP1, TAF1L, TFEC, TUBB4A, WDFY4, ZNF208

Column: tcr-13-08-4324-supplementary.pdf-9-Symbol
Genes (31): ATP8B4, BAALC, CARD9, CCR7, CD84, CDH23, CIITA, CLEC12A, CSF3R, DIRAS1, GNGT2, HBA2, HBB, HCAR3, ITGA4, MMP25, MYL4, P2RX7, PARVG, PKD1L3, PRAM1, PTPRC, PTPRO, RETN, S100A12, SIGLEC7, SLC2A5, SNX20, SPIB, TLR8, VENTX

Column: tcr-13-08-4324-supplementary.pdf-10-Symbol
Genes (35): AFF2, AQP9, BEST1, BTNL9, CCR5, CD27, CMTM2, FCGR1A, FGR, HLA-DQA2, IL10RA, IL7R, KAZN, KLRB1, LILRB3, LRRC4, MAL, MCEMP1, MS4A14, MYO1F, NACA2, NCKAP1L, PABPC3, PADI2, PITPNM3, PLEK, POLN, POTEF, RASGRP3, SIGLEC9, SOX17, SPN, STOX2, TMC8, TNFRSF8

Column: tcr-13-08-4324-supplementary.pdf-11-Symbol
Genes (35): ADAP2, APBB1IP, CAMK4, CD101, CD300LF, CSF1R, CYRIA, DNAH1, F8, FRMD4A, GLT1D1, GPR183, GSTM2, HLA-DMB, HSPA12B, ITGAX, LAIR1, LILRB4, LRRC25, LY86, NBPF26, NFAM1, NLRP3, SCARF1, SEMA3G, SEMA6A, SLA, SLC31A2, STX11, TIPE2, TLR1, TM6SF1, TMEM170B, TNFSF14, ZNF439

Column: tcr-13-08-4324-supplementary.pdf-12-Symbol
Genes (35): ADAMTS10, ADAMTS5, CACHD1, CCR1, CFAP58, CLEC7A, DAPK2, DCLK1, EFHD1, ERG, FAM107A, FGL2, GPR34, HCK, HECW2, IGSF6, LCP2, LIN7A, MICU3, MNDA, NOS3, NPL, PLA2G4C, PLA2G7, PLB1, PRKAR2B, RASSF4, S100A8, SAMSN1, SLC37A2, SNX10, TCF7, TRPM2, VASH1, ZNF471

Column: tcr-13-08-4324-supplementary.pdf-13-Symbol
Genes (35): ABI3, ADCY4, ALPL, APOBR, APOL4, ARHGAP22, ARHGEF15, ARNT2, BMF, BMX, CD300A, CD86, CNKSR3, CYBB, DOK2, DYSF, FADS3, FPR1, GOLGA8A, GPR146, GUCY1A2, HCST, LRFN1, LST1, MMP9, NOD2, NOTCH2, PDE10A, PILRA, RERG, RGPD6, SLC8A1, ST8SIA4, STAC3, TTYH2

Column: tcr-13-08-4324-supplementary.pdf-14-Symbol
Genes (35): ADD2, AGAP6, AGPAT4, BASP1, BCL6B, C1orf162, CLEC10A, DLC1, ECHDC3, EVI2A, GLIPR1, HAVCR2, HLA-DQB2, HMOX1, KIF26A, KLRC1, LEF1, LMCD1, LRRC8C, MAP3K8, NCF4, NES, OSCAR, PALD1, PRICKLE1, RENBP, RMDN2, RNF144B, ROBO1, SORBS2, TEK, THEMIS2, TSPYL5, VCAM1, ZEB2

Column: tcr-13-08-4324-supplementary.pdf-15-Symbol
Genes (35): ADAMTS9, ADPRH, C17orf67, C3AR1, CSRP2, FCGR3A, FLVCR2, GPRIN3, HACE1, HSPB8, ITGAM, KLK1, LCP1, LIMCH1, LPXN, MYO5A, NCF2, NKTR, OLFM1, PCDH17, PIK3AP1, PIK3IP1, PLEKHG5, PLXNC1, RDX, RTN1, S100A9, SEMA7A, SLAMF8, SPI1, SPOCK2, SRR, TGFB3, TVP23C, ZNF677

Column: tcr-13-08-4324-supplementary.pdf-16-Symbol
Genes (35): ARG2, ARHGAP32, BMAL2, BPI, CCNE1, CD4, DNAJA4, EFNB2, FMNL3, FMO5, GGH, GINS1, GOLM1, GRTP1, HAAO, ITGB2, KRT18, KRT8, MAPK11, NLRP1, P4HA2, PRRG4, S100A16, SEMA6B, SLCO2B1, SMAD6, TGFA, TK1, TUBGCP6, TYW1B, UBE2T, XYLB, YOD1, ZFP28, ZWINT

Column: tcr-13-08-4324-supplementary.pdf-17-Symbol
Genes (35): AURKA, B3GNT5, CDR2L, CTSG, CYSTM1, DHRS11, DLG5, DOK4, EPB41L1, ESPL1, FBXL16, ICA1, ITGB4, KCNE3, KCNT2, KIF11, KIF20A, KIF23, KRT23, LRP5, MECOM, MYOM1, NHSL3, NOS1, NR2F6, NT5DC3, PLAT, PRR7, RDH10, SATB2, SH2D4A, SPC25, TONSL, UHRF1, ZNF888

Column: tcr-13-08-4324-supplementary.pdf-18-Symbol
Genes (35): AP1M2, BCAR3, BIRC5, BUB1, BUB1B, CAMK2N1, CDCA5, CDK1, CDT1, CEACAM1, CENPU, DCBLD2, DUSP4, ECT2, EPHA4, GPSM2, GRAMD1B, KIF2C, L2HGDH, LCN2, MAFF, MELK, MIPOL1, MND1, MYB, PKP2, PPFIA3, SGSM1, SMAGP, SMPD3, TLCD2, TOP2A, TTC22, UBE2S, WDR62

Column: tcr-13-08-4324-supplementary.pdf-19-Symbol
Genes (35): ADM, ARHGEF28, CABLES1, CDA, CDCA2, CDKN3, CENPF, CFAP45, CORO2A, CPS1, CRACR2B, DIAPH3, DNAH14, FHDC1, FHL2, IL1RN, KCNH2, LETM2, MYH14, NPAS2, PARD6B, RAB27B, REPS2, RET, RIN1, SDCBP2, SKA3, SLC6A8, SLPI, SPC24, SRXN1, SULT1B1, TMEM238, TPX2, TRIP13

Column: tcr-13-08-4324-supplementary.pdf-20-Symbol
Genes (35): ABHD17C, AHNAK2, AK5, ATP7B, CA13, CDC25A, CEP55, CHEK1, CHRM3, CXXC4, CYP2E1, ELOVL6, ENKUR, EPS8L1, FGB, HCN2, HJURP, JSRP1, KIF18B, KIF4A, KRT19, MFSD2A, MYT1, NQO1, NRG1, PIP5K1B, PLEKHA6, PTGDR2, PTRH1, RHCE, SLC12A5, SLC39A4, TFF3, TUFT1, UBE2C

Column: tcr-13-08-4324-supplementary.pdf-21-Symbol
Genes (35): ABO, ACER2, ANLN, APOH, CACNA1A, CDC25C, CDCA7, CGN, CMBL, E2F8, EFHC2, EXPH5, F5, FOXM1, FSTL4, GCSAML, IL1R2, KIF14, KNDC1, LAMA3, MCM10, MMP1, MROH6, NEB, NEK2, NUP62CL, PLXNA2, PRELID2, PTPRN, SACK1D, SAPCD2, SH3RF2, SLC18A2, SLC6A4, TACC2

Column: tcr-13-08-4324-supplementary.pdf-22-Symbol
Genes (34): AK4, ARMC3, CDC6, COLGALT2, CYP4F3, DNAH2, E2F7, ESPN, FAM81B, GALNT5, GPC5, IGF2BP3, IL13RA2, IQGAP3, ITLN1, LGALS9B, LGALS9C, MALL, MLPH, MYEOV, NOS1AP, NXF3, RIMS1, S100P, SLC7A11, SMIM5, SPINK5, TMEM40, TNNT1, TRIM10, TRIM7, VIPR1, VSIG1, XK

Column: tcr-13-08-4324-supplementary.pdf-23-Symbol
Genes (12): ABCA13, ADIRF, ANKRD34B, APOB, BTNL8, GYPA, HRG, LYPD2, NCBP2L, OR2B6, SH3TC2, TRIM40

Column: tcr-13-08-4324-supplementary.pdf-24-Gene_symbol
Genes (35): AGAP6, ALDOB, ARG2, ASAP3, BCAR3, C3orf70, CAMK2N1, CAPN11, CCSER1, CDCA7, CDK1, CENPL, CSRP2, FDXR, IFT27, IGFBP7, IL7, KAZN, MCAM, MYH14, NHSL1, NHSL3, NR5A2, OR2W3, PHLDA3, PPP1R26, SEMA6A, SLC38A5, SNX21, SYNGR1, TNFRSF21, TSPAN15, TSPYL5, VNN1, ZNF860

Column: tcr-13-08-4324-supplementary.pdf-25-Gene_symbol
Genes (35): AIFM2, AK4, AP1M2, ATP13A1, B3GNT8, BIRC5, CAMP, CDC6, CDK18, CDT1, CEACAM8, DMD, DSC2, FAM89A, G0S2, HLA-DMB, IL1R2, IL1RN, KCNMB1, L2HGDH, MAL, MAP2, MAPK11, NOVA2, P4HA2, PLB1, PLK4, PMEPA1, PON2, QPCT, RCN1, SCARF1, SEMA3G, UNC13A, WWC1

Column: tcr-13-08-4324-supplementary.pdf-26-Gene_symbol
Genes (34): ALDH1A3, AQP7, ARHGEF25, BEND4, BUB1B, CEACAM3, CENATAC, DHRS9, EMP1, FAM167B, FBN1, FGFR1, FGL2, GLUD2, GNAI1, GPC5, HCAR3, HJURP, IFT43, LDLRAD3, MMP1, NRG1, P2RX5, PTGER3, RETN, ROBO1, RPL26, SLC37A3, SUN2, TEK, TOP2A, TVP23C, UHRF1, ZNF471

Column: tcr-13-08-4324-supplementary.pdf-27-Gene_symbol
Genes (35): B4GALT2, CACHD1, CCDC51, CEBPE, CFH, CMBL, CMTM2, CYP2E1, DIRAS1, DNAH1, EFHD1, ELOVL6, FGA, FKBP10, KIF11, KIF18B, LENG8, LRFN1, LRRC32, MPO, MRPL51, NEURL1, NOTCH2, PDE6G, PET100, PIEZO1, PKD1L3, RERG, S100A16, SIGMAR1, SPNS2, TF, TGFB2, TK1, ZDHHC18

Column: tcr-13-08-4324-supplementary.pdf-28-Gene_symbol
Genes (35): ADCY4, ALDH7A1, CLEC5A, COL4A2, CSF1R, DEFA3, DUSP4, DYNLT5, EIF3CL, EPB41L1, FAHD1, GPN2, HES6, HSPG2, ITGB4, LAMB1, LAPTM4B, MANF, MLLT11, MLPH, NPIPB4, PAQR4, PLAT, PRRG4, RET, RSPO3, SERPINI1, SHC2, SHMT1, SLC25A4, SPR, TBX3, TMBIM4, TPX2, ZNF439

Column: tcr-13-08-4324-supplementary.pdf-29-Gene_symbol
Genes (35): ABLIM2, ALG14, AOX1, APOH, AQP9, ASS1, CCDC171, CCDC30, CDCA5, COL4A1, DLG3, DOCK6, DOK4, E2F8, GOLGA8A, HBA1, HRG, IFITM2, MEIS2, MNS1, MTFR1, NMNAT3, PIPOX, PKP2, PLEKHA6, POTEF, PRTN3, RANBP17, RPH3AL, RSRP1, SMARCA1, SOCS6, SPC24, STOX2, WDR62

Column: tcr-13-08-4324-supplementary.pdf-30-Gene_symbol
Genes (35): ARNT2, BEST3, BEX1, BMX, C17orf67, C3, CDC25A, CDKN3, CEP55, DEFA4, EPS8L1, ERRFI1, FCGR1A, GINS1, GLT1D1, GPR146, HBA2, HEY2, IL10RA, KRT19, LRP6, MAP1LC3A, METTL25B, MMP25, MYL6B, PIK3IP1, PLEKHG5, S100A12, SGCB, SLC24A4, SMAD9, SPOCK2, TUFT1, TXNDC5, VIPR1

Column: tcr-13-08-4324-supplementary.pdf-31-Gene_symbol
Genes (35): ACSL1, ADAM28, ADM, AFF2, AFMID, AGPAT4, AMOTL2, ARHGEF15, BMP2, BTNL8, BUB1, C12orf76, CYP4F3, DLG5, EFNB2, GNA14, GPR183, GRK4, KIF2C, KRT23, LYPD5, MALL, MAOB, MCEMP1, NLRP1, PITPNM3, PSMD9, S100P, SDF2L1, SOCS3, THSD7A, TSPAN2, UBE2C, VPREB3, ZFPL1

Column: tcr-13-08-4324-supplementary.pdf-32-Gene_symbol
Genes (34): ALDH18A1, B3GNT5, BTNL9, CCR7, CDCA2, CNOT12, DAB2IP, DMC1, DSCC1, E2F7, GAS6, GGH, IER3, KRT7, KRT8, LMCD1, LRG1, LRP5, MYB, PALM, PDE10A, PRELID2, PTPRN, RDH10, SEMA3F, SH2D4A, SMIM5, TGFA, TGFB1I1, TNNT1, TSPAN17, TTC23, ZFPM2, ZWINT

Column: tcr-13-08-4324-supplementary.pdf-33-Gene_symbol
Genes (35): ATP2B1, CENPU, CITED4, CLSPN, DCBLD2, EPHB4, ESPL1, FAM107A, FOXM1, FOXRED1, GMNN, KCNN3, KCNT2, KLHDC8B, MAST2, MITF, MMP8, NOS1AP, PADI2, PARD6B, PTGES3L, RMDN2, RPS27, SDCBP2, SEMA6B, SEMA7A, SIDT2, SLC2A5, SORBS2, TAF1L, TIMM21, TNFRSF10C, TTC14, TUBGCP6, YAP1

Column: tcr-13-08-4324-supplementary.pdf-34-Gene_symbol
Genes (35): AFAP1L1, ALPL, APOL4, BICC1, BRIP1, CABLES1, CD63, CDA, CGN, CHEK1, CLEC17A, CTSG, F8, FARP1, FFAR2, GLIS3, GPX3, IGFBP2, KRT18, MCF2L2, NKTR, NPAS2, PHLDA1, PLEKHA4, PLXNA2, POLN, RBM14, SOX6, SPIB, SRR, STAC, THSD1, TM4SF1, TTLL7, UBE2S

Column: tcr-13-08-4324-supplementary.pdf-35-Gene_symbol
Genes (35): ADAMTS5, ADAMTS9, AFAP1L2, AHNAK, ARL4A, BCL2L2, BCL6B, BLK, BNIP3L, CAMK4, CD22, CIT, DLC1, HP, IL7R, INMT, ITGA4, KIF1C, LCN2, LEF1, LRRC42, MAP1B, MBNL3, NHERF2, NSUN3, RAB13, RAI14, S100A9, STRADB, TACC2, TBCEL, TEAD4, UACA, UNC13B, VASH1

Column: tcr-13-08-4324-supplementary.pdf-36-Unnamed_0
Genes (34): ABCA13, ADM, AGAP6, AGPAT4, AK4, AP1M2, APOB, APOH, ARG2, ARHGEF28, B3GNT5, BACH2, BCAR3, BEND4, BIRC5, BMAL2, BPI, BTLA, BTNL8, BUB1, BUB1B, CABLES1, CAMK2N1, CAMK4, CCR7, CD22, CD27, CDA, CDC25A, CDC6, CDCA2, CDCA5, CDCA7, CDK1

Column: tcr-13-08-4324-supplementary.pdf-37-Unnamed_0
Genes (34): CDKN3, CDR2L, CDT1, CENPU, CEP55, CGN, CHEK1, CIITA, CLEC17A, CMBL, CSF1R, CTSG, CXCR5, CYP2E1, CYP4F3, CYSTM1, DCBLD2, DIRAS1, DLG5, DNAH1, DNAH14, DOK4, DUSP4, E2F7, E2F8, EFNB2, ELOVL6, EPB41L1, EPS8L1, ESPL1, FCRL1, FGB, FGL2, FHL2

Column: tcr-13-08-4324-supplementary.pdf-38-Unnamed_0
Genes (34): FOXM1, GGH, GINS1, GOLGA8A, GOLM1, GPC5, GPR146, GPR183, HBA1, HBA2, HBB, HJURP, HLA-DMB, HRG, ICA1, IL10RA, IL1R2, IL1RN, IL7R, ITGA4, ITGB4, KCNH2, KCNT2, KIF11, KIF18B, KIF2C, KLK1, KRT18, KRT19, KRT23, KRT8, L2HGDH, LCN2, NHSL3

Column: tcr-13-08-4324-supplementary.pdf-39-Unnamed_0
Genes (34): LEF1, LRP5, MAFF, MAL, MALL, MCM10, MLPH, MMP1, MND1, MS4A1, MYB, MYH14, NKTR, NLRP1, NOS1AP, NOTCH2, NPAS2, NR2F6, NRG1, OR2W3, P2RX5, P4HA2, PARD6B, PIK3IP1, PKP2, PLAT, PLEKHA6, PLXNA2, PRELID2, PRRG4, PTPRC, PTPRN, RDH10, RET

Column: tcr-13-08-4324-supplementary.pdf-40-Unnamed_0
Genes (30): S100A16, S100P, SDCBP2, SEMA7A, SH2D4A, SLC24A4, SLPI, SMIM5, SPC24, SPIB, SPOCK2, STAP1, TACC2, TCF7, TGFA, TK1, TLCD2, TMC8, TNNT1, TOP2A, TPX2, TUBGCP6, TUFT1, UBE2C, UBE2S, UHRF1, WDFY4, WDR62, ZNF439, ZWINT
